Paper: PMC5426967
Source: Rummagene, which extracts columns of genes from supplementary tables. Genes are given as human symbols even where the study used another organism, and not in the table's order.

Column: v1.xml-Table_3-Gene_symbol
Genes (60): A2M, ACTA2, ADCY3, ADGRA2, BGN, C4A, CALD1, CBLN4, CD248, COL6A1, COL6A2, CPA3, CPE, CSRP2, CXCL12, DBNDD2, FKBP10, FLNA, GJA4, GNAS, GPC1, HCFC1R1, HSPB6, IFITM1, IFITM3, IGF2, ISYNA1, ITGA7, JAG1, KISS1, LBH, LGALS1, MCAM, MDK, MEF2C, MFGE8, MXRA8, MYL9, NOTCH3, NPPC, NRARP, NT5DC2, OAZ2, PLEKHH3, SFRP4, SLIT3, SPARC, SPARCL1, SRGN, TAGLN, TBC1D1, TBX2, TGFBI, TGM2, TIMP1, TINAGL1, TPM1, TPM2, TPSB2, TUBA1A
